Paper: PMC4406393
Gene lists read by software from the paper's tables and supplementary files (Rummagene). Names were converted to human gene symbols, whatever the organism studied; row order is not kept.

Column: tog-7-2015-001.nxml--GENES
Caption: 90 genes, 19 genes were significantly associated with either increased or decreased overall survival (**Table 2**)  mRNA expression of genes associated with a significant increase or decrease in overall survival. Using the publically available database REMBRANDT, we were able to determine in which genes upregulation or downregulation of mRNA expression is associated with significant (P < 0.05) increased or decreased patient overall survival. Upregulation and downregulation are considered to be more than twofold change from expression in nontumor pooled samples. Log-rank P-values were calculated using the Mantel–Haenszel procedure. For each gene that was associated with overall survival, we determined the number of patients that expressed the alteration and calculated the average overall survival in months. Our dataset consisted of 181 GBM patients with a total overall survival of 19.6 monthsGDNFBMP8BGDF5BMP5CHRDL1RGMABMP6GDF15ACVR1BNBL1NRTNSMAD6SOSTTSKUFSTL1INHBESMAD1TWSG1
Genes (38): INHBC, SMAD1, BMP1, NODAL, ACVR1B, NRTN, GREM2, SMAD9, BMP8B, SMAD4, SMAD3, INHBE, GDNF, ID3, AMH, ACVR2B, FSTL1, SOST, LEFTY2, ACVR1, BMPR1A, ID2, ACVR2A, ENG, TGFBR1, SMURF2, SMAD2, BMPER, AMHR2, PSPN, AMN, SMAD6, CHRD, TGFBR2, TWSG1, ACVRL1, ARTN, BMP7

Column: tog-7-2015-001.nxml--GENE
Genes (18): BMP6, BMP8B, TWSG1, NBL1, SMAD1, CHRDL1, GDF5, ACVR1B, GDNF, RGMA, INHBE, NRTN, FSTL1, SMAD6, BMP5, GDF15, TSKU, SOST
